Paper: PMC4354166
Source: Rummagene, which extracts columns of genes from supplementary tables. Genes are given as human symbols even where the study used another organism, and not in the table's order.

Column: ncomms7044-s2.xlsx-Supplementary_Data_1-Unnamed_7
Caption: Supplementary Data 1Clinical and genetic characteristics of analyzed PCC/PGL
Genes (10): TMEM127, VHL, FH, RET, NF1, SDHC, SDHA, MAX, SDHD, SDHB

Column: ncomms7044-s2.xlsx-Supplementary_Data_1-Unnamed_8
Caption: Supplementary Data 1Clinical and genetic characteristics of analyzed PCC/PGL
Genes (6): NF1, HRAS, VHL, EPAS1, RET, MAX

Column: ncomms7044-s3.xlsx-Supplementary_Data_2-Unnamed_1
Caption: Supplementary Data 2List of somatic variants identified by whole exome sequencing in a set of 31 PCC/PGL
Genes (621): ETS2, LRRC19, HMG20B, DYRK3, ASTN2, DNAJC6, MDGA2, SSC4D, NDST3, SPINT2, GPR17, RTN1, POLR2I, SP110, OR5AP2, ZNF10, PIN1, SYNE1, LRG1, SYNC, PRUNE2, TOP3A, DGKA, NDUFC2, CRELD1, MEX3A, TTC39C, DCAF7, KRTAP10-9, TNFSF11, CCDC15, NASP, NETO1, XCL1, LMAN1, ESRRA, NKAIN1, SELENOS, ADAMTS3, TP53BP2, DGKG, ARHGEF4, UBA6, TGM3, KRTAP10-8, MUC22, TAF1, RNF111, ZNF717, USP54, SPINK5, MICAL1, USP7, HK3, AJAP1, HPS3, C21orf58, TMEM259, P3H1, REPS2, CDH1, METAP2, ROBO3, TRIM49, MYO9A, SLC8A1, ATRX, NFYA, TMPO, DAOA, ADAM12, TP53, GRM3, ECHS1, ZC3H3, CLSPN, AIRIM, UGT1A4, OR2T34, PAGE5, NBAS, RSPRY1, SYNE2, MLLT3, NINJ2, PTPRE, TIPE3, ABCC12, LRRCC1, CTAG2, SP9, KANK2, RPP38, LPCAT4, AP1B1, NPIPB3, HAS1, DOCK9, PWWP2B, AHCY, FH, WBP1, TUBB, ACP3, SLC39A12, CEP128, PIK3R4, C10orf90, PRICKLE1, TTC28, RBP3, HLA-DRB1, GPR146, VCAM1, SH2D6, AGRN, GGT6, PHF8, THAP11, SLTM, ABCB8, CLYBL, GPR151, CHGA, OR2T2, NF1, SMARCA1, INO80B, CCR1, MISP, MAGEF1, ACOT4, CACNA1D, TYW1B, GKN1, ZFP42, SNED1, MROH9, CLPX, TRERF1, MUC5B, CXorf65, RFPL4A, GUCY2D, SLC30A5, TPO, STKLD1, NRXN3, LRP2, LRFN5, ST3GAL4, SELE, PTPN21, RREB1, MKNK2, SHANK3, BMP1, DISP3, BRD7, TMEM132E, CPA2, GPC4, NOTCH1, MCM5, SHKBP1, TCF25, ZNF804B, UNC13C, ATF7IP, MYOM1, ANKRD30B, ARID4A, PAXIP1, CLEC12A, TNXB, MFF, CELSR2, PLCG1, SPEF2, AKAP7, TIMM44, NCOR2, POU2F2, SCG2, XRCC1, GTF3C4, HRC, DNMT3B, GNAZ, HIVEP3, SLC12A7, HDAC10, MELTF, POU3F4, TELO2, TTC39B, TJP1, USP6, SHCBP1L, CACNA1F, ACSF2, P2RX6, CCDC63, TUBGCP4, NDUFA12, CSPG4, TULP2, PCDHB15, MGAT4A, BCKDHA, C5orf22, ACSL6, SMCR8, DAPL1, ZNF343, NOP58, EIF4ENIF1, HIVEP2, ZC2HC1A, IGLL5, ZNF534, MPZL1, SYN3, BAIAP2L2, PARP4, SC5D, MLH3, CDC27, GNAS, GKN2, MSH3, FIRRM, KCNJ2, TNPO2, TAF4, TRIM36, KIFC1, MAU2, ZNF729, PPFIA1, ZNF311, CHD7, MYBPC1, ACTR1B, CXXC1, MGMT, VMA12, RFNG, RAG1, STAM, NBPF10, CFAP53, KRIT1, RFX8, VCP, NBEAL2, ZFP36L2, FBN1, TUBG2, FCGBP, PDE6H, ELOVL5, NQO2, EEF1A2, PDGFRB, GGT1, BBS7, DCAF8L2, PCDHGA7, MEGF10, DTX3, RBM20, PXDC1, BNC2, EFNB2, PCIF1, ARHGEF17, CHMP4B, CASP5, EDA, CARD11, RING1, NYAP1, DMRT3, PRRT3, AARS1, MRPL19, PRAMEF4, CDH11, PER2, OTOG, DCAF12L2, OCEL1, H2BW2, AHNAK2, SFRP4, CPXM2, SLC43A3, DRC4, NRIP1, TBC1D15, RBM19, MAN2C1, SLC2A6, KRTAP4-11, ARAP1, TMUB1, NBPF14, RPA2, MYH3, ADAMDEC1, RAB11FIP1, AGBL1, DHX37, POLD1, KIAA1671, RPTOR, CENPU, HECW2, SMO, RYR3, NXPH4, GHRHR, DEFB119, LY75-CD302, ABCC9, ELMOD3, PRSS3, KRT6C, PCM1, OBSCN, CNGA1, GALE, LIMS2, SETDB1, DNAH11, RHOBTB2, MAGEC1, EPB41L1, IQGAP2, FLI1, LRFN1, RGN, SLC35E3, EIF2A, FFAR4, MFNG, CREB3L1, HLA-B, TNFRSF25, ASIC4, PLEC, CLCA1, POLR2C, ZCCHC18, AXL, GTPBP10, PPL, CCDC59, ZNF341, INTS1, ARHGEF12, LRRC4, FAM91A1, IFT70A, PITPNM3, CORO2A, TUSC2, MBD3L2, PRELID3A, RBM33, CAPRIN1, UNC79, MYO9B, PCCA, INMT, DHCR7, FAT2, HIC2, RELN, PLOD1, SPATA31F1, SEC14L1, HOXD3, C3orf62, CTSA, SH2D5, CDKN2A, ANKS6, RTN3, EGF, LMNB2, USP49, NOS2, LDHAL6B, ZNF503, ZNF419, MUC16, PARD3B, SHROOM4, BLVRA, CES5A, MSH2, MKX, TMEM212, PSKH1, CSMD1, GRID2IP, SATL1, DOCK2, ACTN1, CSDE1, SOX11, MAP2K7, OR13C5, UQCC5, RSPH9, FFAR1, PI15, UQCRB, COL6A2, PHACTR1, CXCR3, PITHD1, RASGRP4, CACNA2D4, MRGPRX2, PLXNB2, IRF9, GHDC, HERC1, UNC13B, EML5, KIF4B, SNAPC4, EMSY, LRRC56, PKD1L2, SPTBN2, DEFB4A, CEP250, RAI1, MAP1A, SLC45A3, APOB, SLC27A5, LRIT3, RCC1L, PRRC2C, HNRNPCL2, HSPA12B, PEX26, BBS12, ITGA8, PABPC1L, ANK1, BLOC1S2, OVGP1, CIT, MYL2, ATN1, RNF103, SKIC3, ITPRID1, ITGA9, ALPK2, CLPTM1L, APOBEC1, SLC13A2, ZSCAN10, WWC1, ODAD1, LRBA, CLDN3, CROCC, ATRN, HLA-A, MEGF8, XPO5, SLC39A10, ASPM, OPA1, MFSD6L, PTPA, PCDH1, KMT5B, TPTE2, FSTL4, PTPRO, FRG2B, PDZRN4, PSMF1, TOP1MT, MPV17L, NOS1, PDZD7, CBY2, PLA2G2E, NCKAP1L, ITGB1BP2, ZNF669, PDHB, TAS1R2, ZBTB41, PREPL, SOX21, RYR1, PGGHG, RNF169, USH2A, RHOBTB1, GFOD2, PEX7, PLEKHA7, GTF3C1, NLRP5, RNF183, PHLDB1, MEF2A, ADAMTS20, SKA3, CENPA, VWF, PTCH2, SEC23A, NES, AMBRA1, TNIP1, ANKRD62, NEK7, SMARCA2, KCNQ3, BPTF, MTDH, PDXK, TCF7L2, EFHC1, RND2, CEL, IKZF3, CACTIN, ARHGAP11B, TRMT1, CYP2A6, IRAK1, DDX46, C16orf96, SCARF2, LMTK3, CHD9, MDN1, FLT3, UGT2B7, CSGALNACT1, ZFR2, SEMA3A, HOMEZ, CRYBG2, CFAP46, TMEM235, DMXL1, KAT2B, MSRB2, KLF6, MLC1, KRTAP10-10, TLN1, USP9Y, TDRD9, SLC35E1, PALM2AKAP2, DYSF, FOXG1, SH2B1, C22orf42, WFS1, ABCA7, MUC4, MAP1S, INVS, MIDEAS, MET, TDRD15, SPEG, WNT5B, ITGAX, ARMC9, OR10G2, LPIN3, MINK1, MCPH1, ATAD3C, SPDYE5, RAB36, CLCN5, CD19, LOX, POMGNT1, BCLAF1, ARHGEF18, DTNA, WDR90, FOCAD, ATP13A2, ZNF354B, ADAM15, CROT, ECEL1, PNLDC1, CASP3, ZNF783, CHST6, ZBTB46, RASGRP2, ANPEP, POLE, SETD1A, CMYA5, DNAH17, AKAP8, CAPN2

Column: ncomms7044-s6.xlsx-Supplementary_Data_5-Supplementary_Data_5_List_of_genes_differentially_methylated_expressed_in_each_group_of_tumors
Caption: Supplementary Data 5List of genes differentially methylated/expressed in each group of tumors
Genes (83): UBTD1, NRXN1, FBXO2, SAMD11, IRF6, RARRES1, KCNK3, GDF10, FGF22, BCAR1, FANCE, SPATA18, IER3, KCNQ4, DUSP5, SOX7, TPM2, NHERF1, UAP1L1, CACHD1, CPNE5, ALDH1A3, MAPK12, CALM2, DAB2IP, PCDHAC2, PNMT, NTN3, ASS1, ARHGEF2, KLF3, BCL9L, STC2, FMNL1, MAP4K2, ZAR1, G3BP1, LOXL2, NUDT8, DHCR24, CERS2, DGKZ, H1-0, PSKH2, THRB, OAF, CD38, VSTM4, NUDT14, NUDT4, HDAC3, FLII, NXPH3, DNM3, UPB1, USE1, AHNAK, VASN, MAPK13, RAB34, SHC3, CHAF1B, CIMIP1, ENO3, MPST, CRIP1, RRAD, POU2F2, P4HA3, RBP1, HES6, COL11A2, GRIK3, FBXO17, ENTPD2, STX16, CD58, HOXA9, NMNAT3, RALGPS2, PAOX, TCP11, CDKN1C
